Paper: PMC8719890
Source: Rummagene, which extracts columns of genes from supplementary tables. Genes are given as human symbols even where the study used another organism, and not in the table's order.

Column: elife-68436-supp3.xlsx-top_10_gene_markers-gene
Caption: as shown in the cell cluster distribution map highlighted by endothelial cells (Figure 8A, **Supplementary file 3**)  Number (n) of cells in each endothelial cell cluster in different samples and top 10 gene markers.xlsx
Genes (38): RPL23 ADAMTS4 VWF PLVAP PLIN2 C11orf96 GAS6 GZMH CST3 VWA1 PECAM1 RGCC FABP4 PTPRC CD48 TPT1 STK4 HSP90AB1 AKAP12 RPS20 FTL CORO1A IGFBP3 FTH1 CRHBP TFF3 HSPA1A CEACAM1 KDR CCL4 MGP CST7 HSPG2 CD3E CD2 EMCN MCAM INMT

Column: elife-68436-supp2.xlsx-top_10_gene_markers-marker_gene
Caption: genes were calculated to identify each cell cluster by performing differential gene expression analysis (**Supplementary file 2**)  Number (n) of cells in each cellular cluster in different samples and top 10 gene markers.xlsx
Genes (150): TAGLN GAL CARTPT FTH1 SERP1 COL1A1 TMSB10 FYN STAR FOLR2 KLRB1 IGSF6 DBI CTNNB1 POMC HLA-DMB NPY FKBP11 S100A9 SAMSN1 RGCC APOC1 GPM6B AHSP RARRES2 CD3E CRIP1 DBH CRH FATE1 ACTA2 BCL2A1 GLDN MZB1 SMCHD1 DCN PRDX4 HBD SYTL3 EREG SNCA DIRAS3 CD68 LST1 GNLY TIMP1 CLDN5 GSN KMT2E GNG2 PIM2 ALAS2 FKBP1A SLC25A37 ADGRE5 CPVL BANK1 ELF1 EML4 UCHL1 CD79A NNAT GZMK TNFRSF13C CD27 RGS5 S100A12 CD69 BLVRB CHGA NRXN1 COL1A2 CYP21A2 GZMA TMEM176B GNAS DERL3 IGFBP6 MPZ SF1 VSIG4 CORO1A PCSK1N LEPROTL1 PENK CD2 SLC4A1 PLP1 MGST1 HLA-DQA1 NCOR2 CSTB SMAP2 IGFBP7 HLA-DQB1 CD3G CCL3L1 KLRF1 PRF1 CA1 MS4A1 CHGB FCN3 RUNX3 CCL4L2 DNASE1L3 TTR CD247 AKNA AKR1B1 TREM2 CMC1 DLK1 PCP4 GZMB CYP17A1 PEMT CCL3 C1orf56 CAVIN2 SLC25A39 S100B TIMP4 PLA2G7 PRDM2 TCAP FAM177A1 SPARCL1 STK4 CD3D PLAT CD38 C1QC S100A8 MGP ATP1B1 FDX1 TMEM176A HLA-DRB5 HBM RCSD1 GZMH SEC11C CTSW VWF S1PR5 PNMT HSD3B2 S100A1 IL7R

Column: elife-68436-supp4.xlsx-germline_variants_info-Gene
Caption: rare case with ectopic ACTH&CRH-secreting pheochromocytoma. Filtered germline and somatic mutations were listed in **Supplementary file 4**  Germline and somatic mutations of tumor and normal samples from the rare case with ectopic ACTH&CRH-secreting pheochromocytoma by whole-exome sequencing.xlsx
Genes (89): TMEM63C GUCY2D TDP1 PIAS2 ZNF420 C9orf72 TBX2 TAS2R46 CORO6 SNRPA WNT10A NOX5 VASH1 ADARB2 FAM131B BOP1 RFTN1 CLTCL1 LGI3 ARMC6 DNAH5 POMGNT2 PHKG2 FAM178B TUBA8 CEMIP2 SCAF1 EEPD1 CPA1 PRPH SPATA7 ALS2 ASXL1 CXCL12 CUL7 NAP1L1 FBXL19 B3GALT6 IPO4 GRM7 USP49 CHD7 SLC27A3 IL10RB LDLR CHD8 ESRRB TRIB3 HSD3B7 TMEM54 OR4C6 UGT2B4 CFAP46 CWC27 DNAH17 SMC6 C19orf67 NUP205 PGAP1 MLX PRDM12 CXCL6 OAS3 SPAG16 PKHD1 TGM6 GOLGB1 GATA6 ZNF560 GNAS MECP2 PML ZSWIM5 PTCH1 EN2 MTOR CREB3 TNRC6A CCAR1 TNC FRAS1 TELO2 DNAAF5 STRN4 CDH2 AXIN1 LYST MROH9 SLC2A4RG

Column: elife-68436-supp4.xlsx-somatic_variants_info-Gene
Genes (34): SLC25A51 ANKRD36 CILP2 TCHH POTEG PRB4 AHNAK CASD1 FOXD4L4 PRDM9 ACAN LILRA4 FOXD4L3 TCEAL3 NBPF12 PRB3 GOLGA8O NAA15 CFAP53 KLK2 NBPF11 ZNF676 MUC4 PRR5 FCGR3A AHNAK2 THBS1 MUC3A FANK1 HEPH EIF4G2 LPA ANKRD30A NBPF15
